Paper: PMC11121920
Gene lists read by software from the paper's tables and supplementary files (Rummagene). Names were converted to human gene symbols, whatever the organism studied; row order is not kept.

Column: jpm-14-00446.nxml-Table_3-Biomarker
Genes (8): ALK BRAF CD274 EGFR ERBB2 MET RET ROS1
